Paper: PMC8035213
Source: Rummagene, which extracts columns of genes from supplementary tables. Genes are given as human symbols even where the study used another organism, and not in the table's order.

Column: 41523_2021_248_MOESM5_ESM.xlsx-Sheet1-Supplementary_Data_4_Summary_of_TPM_values_for_the_significantly_altered_kinases_from_MIB_MS_analysis; 41523_2021_248_MOESM4_ESM.xlsx-Sheet1-Supplementary_Data_3_Summary_of_normalized_LFQ_intenstities_for_significant_kinases_after_SOX4_KD_in_HCC1143_cell_line
Caption: determine if any of the depleted kinases from MIB/MS analysis are transcriptional targets of SOX**4**  Supplementary Data 4
Genes (30): PLK1, CSNK1G3, TYK2, FN3K, ILK, MAP2K4, LCK, EPHB4, PIK3C3, ERN1, BMPR1A, VRK2, PDXK, PHKG2, TGFBR1, MAPK3, TP53RK, DCK, SLK, TK2, RPS6KA5, EPHA4, ACVR1B, NEK2, MAP2K1, CSNK1A1, MAPK1, TGFBR2, PAK6, EGFR
